Paper: PMC11264956
Source: Rummagene, which extracts columns of genes from supplementary tables. Genes are given as human symbols even where the study used another organism, and not in the table's order.

Column: 13046_2024_Article_3118.nxml-Table_1-Symbol
Genes (7): NANOG, ALDH1A1, POU5F1, GAPDH, MMP9, PRSS50, CD44
